Paper: PMC11911493
Source: Rummagene, which extracts columns of genes from supplementary tables. Genes are given as human symbols even where the study used another organism, and not in the table's order.

Column: DataSheet1.pdf-5-Antigen
Genes (17): BCL2, BCL6, CCR4, CCR6, CCR7, CCR8, CCR9, CD14, CD19, CD27, CD28, CD34, CR2, IL3RA, IL7R, ITGAE, PECAM1

Column: DataSheet1.pdf-6-Antigen
Genes (15): CD38, CD4, CD69, CTLA4, CX3CR1, CXCR3, EOMES, FAS, FOXP3, GATA3, ICAM1, IL17A, IL2, IL4, RUNX3
